Source: Rummagene, which extracts columns of genes from supplementary tables. Genes are given as human symbols even where the study used another organism, and not in the table's order.

Genes (5): F3, F5, F7, F2, ATP5PF
Column: 12912_2026_5030_MOESM1_ESM.docx-0-Dimension; 12912_2026_5030_MOESM1_ESM.docx-2-Dimension

Paper: PMC13551951
